Paper: PMC12133384
Gene lists read by software from the paper's tables and supplementary files (Rummagene). Names were converted to human gene symbols, whatever the organism studied; row order is not kept.

Column: CTI2-14-e70039-s001.pdf-69-Unnamed_0
Genes (42): ADGRE5, BACH2, BANK1, BTG1, CD19, CD1C, CD22, CD24, CD27, CD37, CD52, CD55, CD79A, CD79B, CD81, CD82, CD83, CD99, CR2, EZR, FOXP1, GPR183, ID3, IL4R, JUND, KLF3, KLF6, LAPTM5, LGALS1, LMNA, LTB, LYN, MYADM, S100A10, SELL, SNX9, TCL1A, THEMIS2, TMSB4X, TSC22D3, TXNIP, YBX3

Column: CTI2-14-e70039-s001.pdf-69-2
Genes (41): AHNAK, BTG1, CCL5, CCR7, CD44, CD52, CD69, CD74, CD82, CD99, CTLA4, CXCR3, FAS, FOXP3, GATA3, GNLY, ID3, IKZF1, IL2RA, IL32, IL6ST, IL7R, ITGB1, ITGB2, KLRB1, LGALS1, NDFIP1, NR4A2, PFN1, PRDM1, RUNX3, S100A4, SATB1, TCF7, TGFBR2, TIGIT, TNF, TNFAIP3, TOX, TXNIP, ZFP36L2

Column: CTI2-14-e70039-s001.pdf-69-Unnamed_37
Genes (46): BHLHE40, BTG1, CCL3, CCL4, CCL5, CCR7, CD27, CD300A, CD44, CD55, CST7, EOMES, FOXP1, GATA3, GNLY, GZMB, GZMH, GZMK, IFIT3, IFNG, IL32, ITGB1, ITGB7, KLRB1, KLRC1, KLRC2, KLRD1, KLRG1, LAG3, LEF1, LTB, LYAR, NKG7, NR4A2, NR4A3, RUNX3, S100A4, SELL, TBX21, TCF7, TIGIT, TNF, ZEB1, ZEB2, ZFP36L1, ZFP36L2

Column: CTI2-14-e70039-s001.pdf-71-Unnamed_0
Genes (18): CCL3L1, CCL4, CCL4L2, CD68, CXCL2, HLA-DPB1, HLA-DRA, HLA-DRB5, IL1B, IL32, IL6, JUN, LY6E, NINJ1, NKG7, SLC2A3, TNF, ZFP36L1

Column: CTI2-14-e70039-s001.pdf-71-THBS1
Genes (17): AQP9, BCL3, CD52, ETS2, FTH1, HIF1A, IL6, JUN, KLF6, KLF9, MT2A, MYO1G, NAMPT, NFKB2, NRIP1, SOD2, TNFAIP3
